Paper: PMC12353430
Gene lists read by software from the paper's tables and supplementary files (Rummagene). Names were converted to human gene symbols, whatever the organism studied; row order is not kept.

Column: nihms-2078058.nxml-Table_1-Analyte
Genes (12): CCL20 HAVCR1 IL2 IL22 IL3 IL4 MMP2 MMP9 NTF3 NTF4 RBP4 SERPINE1

Column: nihms-2078058.nxml-Table_2-Analyte
Genes (18): CCL17 CCL2 CCL20 CCL21 CCL22 CNTF CX3CL1 ICAM1 IGFBP5 IGFBP6 IL13 KITLG LIF MMP3 MMP9 PPBP PROK1 TNFSF12
